Paper: PMC7469973 (part 1 of 3)
Source: Rummagene, which extracts columns of genes from supplementary tables. Genes are given as human symbols even where the study used another organism, and not in the table's order.

Column: ERJ-00217-2020.Supplementary_Tables.xlsx-Table_E1-Unnamed_10
Genes (380): AACS, ABCC4, ABCC6, ABHD15, ACAP2, ACIN1, ACOT11, ADARB1, ADGRF1, ADGRG1, AGO1, AGPAT1, AGPS, AHCYL2, AHNAK, AHR, AIF1, AKAP1, AKNA, ALAS1, ALDH1L1, ALG9, ALOX5, ALOX5AP, ANAPC11, ANAPC16, ANKRD33B, ANKRD55, ANO2, AP5B1, AQP10, AREL1, ARHGAP27, ARHGEF16, ARID1A, ART4, ASAH2, ATP2A3, ATP6V0A2, ATP6V1C1, AVIL, AVPR1B, AXIN1, AZU1, BBS1, BCDIN3D, BCL2L10, BEND5, BICRAL, BNIP5, C17orf107, C18orf21, C19orf47, C1orf105, CACNG4, CAMK1D, CAPZA3, CASP5, CAT, CAVIN2, CCDC12, CCDC74A, CCDC9B, CCND2, CCND3, CCNJL, CCR3, CD58, CD63, CD82, CDK6, CHAC1, CHPT1, CHSY1, CITED2, CKAP4, CLIC4, CMIP, CNTROB, COL26A1, COMMD7, COXFA4, CPEB3, CREG1, CRHBP, CRYBB1, CTSC, CUTA, CXCR4, CXXC1, CYREN, CYRIA, DARS1, DDIT4, DDO, DEGS2, DENND1A, DGKD, DHRS11, DICER1, DNAJB12, DOP1B, DSN1, ECHDC3, EDARADD, EDC4, EFNA5, ENAM, EPX, ERCC5, ERLN, ERP27, ESD, ETV6, F5, FAM181B, FAM194C, FARP2, FASLG, FASTK, FCRLB, FDX1, FECH, FGD4, FLI1, FNDC1, FNDC3B, FOSL2, FOXO3, FOXP1, FUT3, FZR1, GALNT14, GAS7, GCNT4, GDF5, GFOD1, GGA2, GNAQ, GPR153, GRIK3, GRIN2C, GRK6, HEATR6, HK2, HMOX1, HNRNPL, HP, HPS4, HRH4, HS6ST1, HSDL2, HTT, IDH2, IER5, IFNL4, IL17RA, IL33R, IPO13, ITGAE, ITPR2, JARID2, JPT2, KIAA0319L, KIF20A, KIFC3, LAPTM5, LDB2, LDHD, LDLRAD4, LGALS3, LGALS9, LIMS1, LITAF, LPIN2, LRCH1, LRRC8D, LTBP2, LTC4S, LYSMD2, MAD1L1, MAP3K20, MAPKAPK3, MATCAP2, MBLAC1, MBOAT1, METRNL, MEX3B, MGST2, MINDY1, MINK1, MISFA, MKS1, MNT, MOK, MPO, MRPS11, MRPS25, MSH6, MSMP, MSRB1, MTARC1, MTURN, MXD4, MYLK, MYLK3, MYO18A, MYO1F, NAT10, NCK2, NDUFB9, NECTIN1, NEIL2, NHLRC3, NHLRC4, NHSL3, NLRP3, NOD2, NOL4L, NR1H4, NR1I2, NRF1, NSMCE1, NT5DC3, NUB1, NUP210, OAS1, OAT, ODF1, OGFOD2, OSBPL5, P2RY6, PAQR6, PATJ, PCDHA13, PDCL, PDE4B, PDE6H, PDZD8, PDZD9, PEBP1, PFKFB3, PGS1, PIEZO1, PIP5K1C, PIWIL4, PLA2R1, PLAGL2, PLCB2, PLPP7, PNN, POU2F1, PPIF, PPP1R12B, PPP3CC, PRG2, PRPF40A, PRR29, PRRT2, PRSS21, PSMA7, PSMG1, PSTPIP2, PTP4A2, RAB35, RAPGEF3, RAPGEF5, RFFL, RFTN1, RFX2, RFX8, RHEX, RHOH, RNASEH2C, RNF103, RNF157, RNF41, RNH1, RPS6KA5, RREB1, RRP12, RSAD2, RTN3, RUBCNL, RUMY1, SAA1, SAMSN1, SBNO2, SCARB1, SCGB1A1, SCHIP1, SEL1L3, SELENON, SERAC1, SERPINB2, SERPIND1, SIPA1L1, SLC16A3, SLC1A2, SLC25A19, SLC25A25, SLC2A4RG, SLC2A6, SLC30A3, SLC35F2, SLC7A6OS, SLFN14, SMAP2, SMOX, SMURF1, SNRNP200, SNX21, SOAT1, SOCS1, SPMIP2, SPNS2, SPRY1, SPTLC2, SRRM1, SRSF4, STARD13, STIL, STON2, SUSD3, SZT2, TAB2, TAGAP, TAMALIN, TARS1, TBC1D1, TBKBP1, TFF3, TFR2, TFRC, TGFBI, TJAP1, TLDC2, TLE3, TM7SF2, TM9SF3, TMCC2, TMEM108, TMEM123, TMEM242, TMEM8B, TMOD3, TMT1A, TNIK, TOB1, TOMM34, TOP1, TRIB1, TRIM69, TSPAN14, TTLL1, TWF2, TYW1B, UBE2L3, UCK2, UGT1A6, USP15, USP20, VAT1, VIT, VPS53, VWF, WARS1, WBP4, WDR73, XCR1, ZC3H12C, ZDHHC16, ZFAND3, ZFHX3, ZFP36L2, ZNF22, ZNF407, ZNF684, ZNF862, ZNRF1

Column: ERJ-00217-2020.Supplementary_Tables.xlsx-TableE3-Unnamed_9
Genes (15): ATP6V1C1, COMMD7, GRK6, KIFC3, LDLRAD4, MRPS11, NT5DC3, OAT, PTP4A2, RNF157, RREB1, SRRM1, SUSD3, TM7SF2, USP15

Column: ERJ-00217-2020.Supplementary_Tables.xlsx-TableE8-Unnamed_1
Genes (165): ABCB9, ADAM17, ADRB2, AHR, AK5, AKAP1, AKAP6, ALOX12, AMD1, ARFGEF3, ARG1, ARG2, ARMC10, BRD2, BTNL2, C1orf53, CCDC40, CCL5, CDC14B, CDH17, CDHR3, CDK2, CHI3L1, CHTF8, CLEC16A, CLMN, COL12A1, CRB1, CRNN, CUX1, DDIT4L, DENND1B, DICER1, EMSY, ERBB2, ETS1, FAM110B, FBXL7, FCER2, FOXP2, FOXP3, GATA3, GC, GSDMA, GSDMB, HERC2, HLA-DOA, HLA-DPA1, HLA-DQA1, HLA-DQA2, HLA-DQB1, HLA-DRA, HLA-DRB1, HLA-DRB5, HNMT, HPSE2, HTATIP2, HTR5A, IKZF3, IKZF4, IL13, IL18R1, IL18RAP, IL1R2, IL2RA, IL2RB, IL33, IL33R, IL36R, IL4, IL4R, IL5, IL6, IL6R, INPP4B, KCNH1, KCNQ4, LCE5A, LEP, LIF, LPIN1, LPIN2, LRRC3C, MAX, ME1, MED24, MED27, MLLT3, MMP13, MNAT1, MRPL16, MSI2, MTUS1, MXD3, NEK6, NHEJ1, NOTCH4, NPSR1, NRG1, NTF3, OLFM1, OR51A7, ORMDL1, ORMDL3, PAPLN, PBX2, PDE4D, PGAP3, PNMT, PPP1R26, PPP3CA, PROK1, PSMD3, PTGES2, PYHIN1, RAD50, RANBP6, RAP2B, RAPGEF1, RBP1, RORA, RTP2, SCARB1, SEC22B, SERPINC1, SH2B3, SHTN1, SIX4, SLC25A25, SLC26A5, SLC30A8, SLC38A6, SMAD3, SNTB1, STAC2, STARD3, STAT6, STX3, SYNM, TBCD, TBX21, TBX5, TCAP, TENM3, TET1, TGFB1, TLR1, TNXB, TOP2A, TRIB2, TSBP1, TSLP, TUSC3, TYRP1, USP38, UTP4, VPS37B, WDR36, ZFPM1, ZNF432, ZNF614, ZNF616, ZNF680, ZNF841, ZPBP2

Column: ERJ-00217-2020.Supplementary_Tables.xlsx-TableE8-Unnamed_2
Genes (159): ABCB9, ACOT7, ACP5, ADCK1, ADCY3, ANGPT2, ANKRD31, ANKRD7, ARID3A, ASCC1, ATL3, ATP2C1, ATPAF2, ATXN7L1, BAG2, BANF2, BANK1, BNIP3L, C1orf198, C22orf31, CAPN14, CATSPER4, CDH26, CDHR3, CES4A, CFAP45, CITED2, CLEC12A, COL15A1, CS, CSRP1, CTSB, CYB561, DAP, DAPK2, DDIT4, DICER1, DMAP1, DNAH17, DUOX1, EFNA5, EHF, ELOVL7, EMG1, ENG, EPX, ERI3, ERMAP, EVL, FAM216B, FBP1, FBXL7, FOXK2, FOXP1, GID4, GJA4, GPI, GPR176, GRK5, GSE1, HK2, IKZF3, IL5RA, IRF2BPL, IRGC, ITIH4, KAT6B, KCNH2, KIF26A, KIF3B, KRT19, LPCAT2, LPIN1, LRIG1, LRP12, LRRFIP1, LSM14B, LYSMD2, MCC, MECR, MED27, METRNL, METTL1, MITF, MS4A2, MSMP, MTCL2, NAPA, NCF2, NCK1, NCSTN, NDFIP2, NFIA, NISCH, NR0B2, NTRK1, NUP98, OSBPL3, PATJ, PCSK6, PCYT1A, PDE6A, PDE6H, PGAM2, PHF19, PLEC, PLGRKT, PMP22, POLR2B, PPP2CA, PPT2, PRG2, PRG3, PRKCH, PRKCZ, PRR35, PSMC3IP, PTGDR2, RALB, RBL2, RHBDD2, RHOBTB2, RNASE2, RNF122, RPS6KA2, SAFB2, SEC16B, SERINC5, SHANK2, SLC17A4, SLC25A25, SLC25A33, SLC2A9, SLC38A12, SLC38A8, SLC7A1, SLC8B1, SMARCD3, SPP2, ST3GAL1, STEAP3, STX1B, SUCNR1, SUGT1, SYNPO, TANK, TFF2, TLE4, TMEM131, TMEM181, TMEM41A, TNIK, TOMM34, TSHR, VPS52, YWHAQ, ZFPM1, ZNF22, ZPLD1

Column: ERJ-00217-2020.Supplementary_Tables.xlsx-TableE8-Unnamed_3
Genes (31): AP5B1, DAPK2, DLGAP2, EGFLAM, EPX, EVL, GSE1, IGF1R, IL4, IL5RA, IRF6, KIF5C, LHX6, LPIN1, MS4A2, NOM1, PCYT1A, PDE6H, PRKCZ, PRR35, RFPL4B, RPS6KA2, RPTOR, SIGLEC8, SLC25A25, STC1, TLDC2, TRAPPC9, VKORC1L1, ZFPM1, ZNF862

Column: ERJ-00217-2020.Supplementary_Tables.xlsx-TableE8-Unnamed_4
Genes (201): ABCA13, ABLIM1, ACCS, ACOT7, ADA, ADAP1, ADGRL1, ADORA3, ARID1A, ARPP19, ATG14, ATPAF2, BACH1, BCAT1, C1orf105, CACNA1S, CACUL1, CCDC127, CCDC57, CDC14A, CDH23, CDK6, CEP76, CFAP119, CHI3L1, CLASP1, CLC, COL11A2, COL15A1, COX19, CRTC3, CWH43, CXXC5, CYTIP, DAP, DAZAP1, DDO, DNER, DPEP1, DYNC1H1, E2F3, EARS2, EEFSEC, EHD1, ELAPOR1, ELMO1, ELN, EPS15L1, EPX, EVL, FADS2, FARSA, FAXDC2, FIG4, FKBP9, FOXJ3, FOXK2, FTSJ3, GABPB1, GALC, GALNT16, GALNT7, GGCX, GID8, GLB1, GNG7, GRAMD1B, GRK2, GSTM3, HEXA, HFE, HIBADH, HIPK2, HLA-G, HNRNPLL, HNRNPM, HRH1, HSD17B12, IL4, INPP5A, IRS2, KCNH2, KCNMA1, KSR1, LGALS4, LGR6, MAN1C1, MAP3K7CL, MAPK13, METRNL, METTL24, MICAL2, MRAP, MSANTD1, MSI2, MTCL1, MTMR7, MYL9, MYO1E, MYRF, NACC2, NADK, NARF, NCOR2, NDRG2, NGF, NHSL3, NIBAN2, NOS1AP, NR0B2, NR2C2, NR3C1, NRCAM, P4HTM, PCCA, PCDHGA8, PDZK1IP1, PHGR1, PHKG2, PI4KA, PIK3AP1, PIK3R3, PLAGL1, PMP22, PNLIPRP3, PPARGC1B, PRDM16, PRKCZ, PSMC5, PSMG2, PTGDR2, PTGDS, PTPRE, PTPRS, RAB11FIP1, RAB11FIP4, RABGEF1, RASGRP1, RASSF2, RGS14, RIN3, RNASE7, RNF122, RNF40, RPS6KA2, RPTOR, RRBP1, RREB1, SALL1, SEC31B, SERINC5, SERPINC1, SGPL1, SH3BP2, SLC22A5, SLC25A26, SLC45A4, SLC66A2, SLC68A1, SLC7A1, SMAD3, SPRYD4, SRD5A2, SSBP3, ST7, STAT1, STAT4, STRN4, STX2, SUSD6, SVIL, SYNDIG1, SYVN1, TAF4B, TAOK3, TBC1D22A, TBX20, TGFB3, THADA, TJP3, TMCC1, TMED3, TMIGD3, TOMM34, TPCN1, TRIB1, TRIO, UCP3, UPK3A, UQCC1, USP7, VPS13B, WDR27, WDR46, ZBTB48, ZC3HAV1, ZDHHC3, ZFAT, ZFPM1, ZNF561, ZNF862

Column: ERJ-00217-2020.Supplementary_Tables.xlsx-TableE8-Unnamed_5
Genes (234): ABHD17C, ACCS, ACKR3, ACOT7, ADA, ADGRL1, ADORA3, ANAPC1, AP5B1, ARID1A, ARPP19, ATG14, ATP9B, ATPAF2, AUH, AVL9, BACH1, BCAT1, C10orf71, C1orf105, CACNA1S, CACUL1, CCDC127, CCDC174, CCDC57, CDC14A, CDH23, CDK6, CELF6, CEP76, CFAP119, CHGA, CHI3L1, CLASP1, CLC, CLN8, COL11A2, COL15A1, COPS8, CRTC3, CXXC5, CYB561, CYTH1, DAP, DAZAP1, DNAAF10, DNER, DRAXIN, DYNC1H1, EARS2, EEFSEC, EHD1, EIF4A3, ELAPOR1, ELMO1, ENPP4, EPS15L1, EPX, EVL, EXD2, FADS2, FARSA, FAXDC2, FIG4, FOXJ3, FRRS1, FUCA2, GABPB1, GALC, GALNT16, GALNT7, GDF5, GGCX, GID8, GLB1, GLI3, GLUL, GNLY, GPR26, GSTM3, HDAC4, HIBADH, HIPK2, HNRNPLL, HNRNPM, HRH1, HSD17B12, IL13, IL1R2, IL2RA, IL3, IL4, INHBB, INO80C, INPP5A, KCNH2, KCNMA1, KSR1, LAMA5, LGALS4, LGR6, LIF, LMNTD1, MAN1C1, MAP3K7CL, MAPK13, METRNL, MGAT3, MICAL2, MNT, MRAP, MRPL44, MSANTD1, MSI2, MTCL1, MTMR7, MVB12B, MYCL, MYEOV, MYL9, MYLIP, MYO1E, MYRF, MYSM1, NACC2, NADK, NARF, NCOR2, NDRG2, NECTIN1, NGF, NHSL3, NIBAN2, NOS1AP, NR0B2, NR2C2, NR3C1, NRCAM, OAF, OR2B11, P3H2, P4HTM, PCCA, PCDHGA8, PDZK1IP1, PHGR1, PI4KA, PIAS1, PIK3AP1, PIK3R3, PLK2, PMP22, PNLIPRP3, POPDC2, PPARGC1B, PRKCZ, PSMC5, PTGDR2, PTPRE, PTPRS, PTS, RAB11FIP1, RAB11FIP4, RASGRP1, RASSF2, RASSF3, RGS14, RIN3, RNF122, RPE65, RPS6KA2, RPTOR, RRBP1, RREB1, RXRA, S100A10, SALL1, SCEL, SEC31B, SEMA7A, SEPHS2, SEPTIN7, SERINC5, SERPINC1, SGPL1, SH3BP2, SLC22A5, SLC25A26, SLC45A4, SLC66A2, SLC68A1, SLC7A1, SMIM1, SNX2, SPRYD4, SSBP3, ST7, STAT1, STAT4, STRN4, STX2, STX6, SUSD6, SVIL, SYNDIG1, SYVN1, TAF4B, TAOK3, TBC1D22A, TENT5A, TET1, TGFB3, THADA, TJP3, TMCC1, TMED3, TNIK, TNR, TOMM34, TPCN1, TRIB1, TRIO, UCP3, UPK3A, USP7, VANGL2, VPS13B, WDR46, YPEL5, ZBTB48, ZDHHC3, ZFAT, ZFPM1, ZNF862

Column: ERJ-00217-2020.Supplementary_Tables.xlsx-TableE8-Unnamed_6
Genes (9): APTX, COL15A1, EPX, GABBR1, HK1, LITAF, RASSF2, RGS3, ZBTB48

Column: ERJ-00217-2020.Supplementary_Tables.xlsx-TableE8-Unnamed_7
Genes (720): AACS, ABCA13, ABCC1, ABCC11, ABCC2, ABCC3, ABCD4, ABL1, ACCS, ACOT7, ACOXL, ACSM1, ACSM6, ACTN1, ADA, ADAM12, ADAM19, ADAR, ADARB1, ADARB2, ADGRG1, ADGRL1, ADGRV1, ADORA3, AFF3, AHDC1, AHI1, ALAS1, ALDH6A1, ALOX15, AMFR, ANGPT2, ANKFY1, ANKRD11, ANKRD13A, ANKRD33B, ANKRD42, ANKRD44, ANKRD52, ANKS3, ANP32A, ANXA4, ANXA6, AREL1, ARG1, ARHGAP10, ARHGEF3, ARHGEF33, ARID1A, ARID1B, ARID3A, ARID3B, ARMC7, ARPP19, ARSG, ATF6B, ATG14, ATG7, ATN1, ATP2A2, ATP2B4, ATPAF2, AUTS2, AXIN1, BACH1, BATF2, BBOF1, BCKDHA, BCL11A, BCL2L1, BICD2, BIN3, BMERB1, BNIP3L, BTAF1, BTBD7, BTG1, C11orf24, C11orf42, C1orf105, C2CD2, CAB39, CABIN1, CABLES1, CACNA1D, CACUL1, CAMK1D, CAMK2G, CAP1, CAPN1, CAPN7, CARMIL1, CARS2, CATSPERE, CCDC117, CCDC174, CCDC30, CCDC32, CCDC57, CCDC92, CCL18, CCM2, CD9, CDC14A, CDCP1, CDH23, CDK5RAP2, CDK6, CELF2, CENPM, CEP128, CFAP119, CHAC1, CHCHD3, CHI3L1, CHMP3, CHP1, CHRM1, CHST11, CIROZ, CKLF, CKLF-CMTM1, CLASP1, CLC, CLEC12A, CLEC5A, CLIP1, CLNK, CNGA4, CNRIP1, COL11A2, COL15A1, COPS3, CORO2A, COTL1, CPAMD8, CPSF4L, CRACDL, CREB5, CRISP1, CRY2, CRYBB1, CSRNP1, CTNNBL1, CTNND1, CTXND1, CXADR, CXCR1, CYP11A1, CYP7B1, CYRIA, CYRIB, DAAM1, DAP, DAPK1, DAPK2, DAZAP1, DDC, DEDD2, DEF6, DENND2D, DHX8, DIS3L2, DLGAP1, DNAH17, DNAJC22, DNAJC3, DNER, DOCK1, DOCK2, DOCK8, DOP1B, DRC8, DSCAML1, DYNC1H1, DYRK2, EARS2, EDRF1, EEFSEC, EFCAB14, EFNB2, EHD1, EIF4E2, EIF4G1, ELANE, ELAPOR1, ELL3, EPB41, EPB41L3, EPS15, EPS15L1, EPSTI1, EPX, ERGIC1, ERMAP, ERMN, ETV3, EVL, EYS, EZR, FADS2, FAM110B, FAM151B, FAM193B, FAM50B, FAXDC2, FBH1, FBN2, FBP1, FBXL13, FBXO41, FECH, FGGY, FIG4, FKBP9, FNDC3B, FOXJ2, FOXJ3, FOXO1, FOXP1, FRY, FRYL, FTO, FUCA1, GABBR1, GALC, GALNT10, GALNT12, GALNT16, GATAD2A, GATAD2B, GFOD1, GFPT2, GGCX, GLB1, GNA14, GNG12, GNL2, GOLGA3, GPC6, GPD2, GPI, GPR176, GPR68, GPT2, GRB10, GRM8, GSG1, GSTM3, GSTO2, GTF2F2, GUSB, HCLS1, HDAC4, HDAC7, HEATR1, HEBP2, HECTD2, HEXA, HHAT, HIBADH, HIP1, HIPK2, HLA-DOA, HM13, HMBS, HMGXB4, HNRNPLL, HNRNPM, HPSE, HRH1, HSD17B12, HSF2BP, HTT, IFFO2, IGF1R, IKZF1, IKZF3, IL16, IL18, IL1R2, IL33R, IL34, IL4, IL5RA, INO80E, INPP4A, INPP5A, INPP5D, INSC, INSYN2B, INTS4, IRAG1, IRAK2, ITGA5, ITGB1, ITGB6, ITPKB, ITPR1, ITPR2, JAM3, JAZF1, JOSD1, KANK4, KANSL1, KAT6B, KCNH2, KCNJ6, KCNS2, KCTD15, KCTD4, KDM4C, KHDRBS3, KIAA0319L, KIAA1549L, KIF13A, KIF5C, KLF12, KREMEN1, KSR1, LAPTM4A, LASP1, LCN2, LGALS4, LGALS8, LGR6, LIMD1, LIMK2, LIPC, LITAF, LMAN2, LMTK2, LONP2, LPIN1, LPIN2, LRCH1, LRCH3, LRP1B, LRP3, LRP4, LRRC1, LRRC23, LRSAM1, LSM14B, LTBP1, LTBP2, LYN, LYSMD2, LZTFL1, MAMDC2, MAML3, MAP1LC3C, MAP2K1, MAP3K7CL, MAPK1, MAPK13, MAPKAP1, MCF2L2, MCM2, MCPH1, MDH2, MECR, MED1, MED29, MEGF6, MERTK, METRNL, METTL8, METTL9, MFSD6, MGRN1, MIB1, MICAL1, MICAL2, MIF4GD, MITF, MKS1, MLLT1, MR1, MRAP, MSI2, MTAP, MTCL1, MVB12A, MVP, MYL9, MYO1E, MYRF, NACC2, NADK, NARF, NCK2, NCOR2, NCR2, NDRG2, NECTIN1, NEDD4, NEK3, NEK7, NEUROD1, NFATC2, NFATC2IP, NGF, NIBAN2, NKIRAS2, NOS1AP, NPL, NPLOC4, NPRL3, NR0B2, NR2C2, NR3C1, NR6A1, NRCAM, NSD2, NSMCE2, NSUN3, NT5DC3, NTRK1, OLFML1, OR10P1, ORAI1, OSBPL5, OSBPL8, OXNAD1, P4HTM, PAFAH2, PAG1, PAGR1, PANX1, PAPSS1, PAPSS2, PARP3, PATJ, PAXBP1, PCCA, PCDHGA1, PCDHGA10, PCDHGA11, PCDHGA12, PCDHGA2, PCDHGA3, PCDHGA4, PCDHGA5, PCDHGA6, PCDHGA7, PCDHGA8, PCDHGA9, PCDHGB1, PCDHGB2, PCDHGB3, PCDHGB4, PCDHGB5, PCDHGB6, PCDHGB7, PCDHGC3, PCDHGC4, PCDHGC5, PCED1B, PCSK6, PCSK7, PCYT1A, PDCL, PDE6A, PDE6H, PDE9A, PDLIM7, PEA15, PEAK1, PEX2, PGLYRP4, PHACTR4, PHF20, PHGR1, PHKG2, PHTF2, PI4KA, PICALM, PIGC, PIK3AP1, PIK3C2B, PIK3C3, PIK3R1, PIK3R3, PIK3R6, PIP5K1B, PITPNC1, PKD2L1, PKHD1, PLEKHA7, PLGRKT, PLPP3, PM20D1, PMFBP1, PMP22, PNLIPRP3, PNN, POLM, POLR3E, POR, PPARGC1B, PPFIA1, PPM1H, PRDX5, PRG2, PRG3, PRKAB1, PRKAG2, PRKCB, PRKCH, PRKG2, PRMT5, PRTN3, PTGDR2, PTPA, PTPN18, PTPRE, PTPRJ, PTPRS, PXN, QKI, QTMAN, RAB11FIP1, RAB11FIP3, RAB11FIP4, RAB31, RAB37, RAB5C, RALGDS, RAPGEF5, RASA3, RASGRF1, RASGRP1, RASSF2, RASSF3, RBL2, RBM33, RCAN1, RERE, RFTN2, RFX2, RGL1, RGS14, RGS3, RHBDD2, RHOBTB2, RIPOR2, RIPOR3, RMI2, RNASE11, RNASE7, RNF103-CHMP3, RNF157, RNF212B, RNF34, RNF40, ROPN1L, RORA, RPA1, RPH3AL, RPL24, RPS6KA2, RPTOR, RRBP1, RREB1, RRP9, RTN3, RUSC2, RYR3, S100A9, SAFB2, SAG, SAP30L, SCAMP2, SCMH1, SEC16A, SEC31B, SECISBP2, SEMA4A, SEMA4B, SEMA4D, SERF2, SERINC5, SERPINC1, SESN1, SETD1A, SF3B3, SFSWAP, SGK1, SGMS1, SGPL1, SH3BP2, SH3PXD2B, SIGLEC8, SIK2, SIPA1L3, SLC10A1, SLC20A2, SLC24A3, SLC25A25, SLC25A26, SLC25A33, SLC35D4, SLC38A1, SLC38A12, SLC39A9, SLC41A1, SLC43A3, SLC45A4, SLC4A5, SLC68A1, SLC75A1, SLC7A1, SLC7A14, SLC7A6, SLC9C2, SLPI, SMYD3, SMYD4, SND1, SORCS2, SORD, SPAST, SPATA12, SPATA31G1, SPI1, SPRED2, SPTAN1, SSBP3, ST3GAL1, ST3GAL3, ST7, STAG1, STAMBP, STAR, STAT4, STAT6, STEAP4, STING1, STK24, STK38, STK39, STRN4, STX2, SUSD1, SUSD6, SV2C, SVIL, SYNDIG1, SYNPO2L, SYTL3, TADA2B, TAPBP, TCHP, TFR2, TGFA, TGFB1I1, TGFB3, TGFBR2, TGOLN2, THADA, TIGD1, TMC1, TMCC1, TMCC2, TMCC3, TMED3, TMEM141, TMEM212, TMEM51, TMIGD3, TNF, TNFRSF21, TNIK, TNN, TOMM34, TPCN1, TPM3, TPRA1, TRAPPC9, TRDMT1, TREM2, TRERF1, TRIB1, TRIM26, TRIO, TRNT1, TSHR, TTC27, TTC7B, UBAC2, UBR1, UCP3, UPK3A, UQCC1, USP7, VGLL4, VPS35L, VPS53, VTI1A, WDFY2, WDFY4, WDR20, WDR25, WLS, WNK1, XPO6, ZBED8L, ZBTB22, ZBTB32, ZBTB48, ZC3H18, ZFPM1, ZNF22, ZNF319, ZNF398, ZNF653, ZNF662, ZNF827, ZNF862

Column: ERJ-00217-2020.Supplementary_Tables.xlsx-TableE8-Unnamed_8
Genes (954): AACS, ABCA13, ABCA4, ABCC1, ABCC11, ABCC2, ABCC3, ABCD4, ABHD17C, ABL1, ACACB, ACAP2, ACCS, ACKR3, ACOT7, ACOXL, ACSL3, ACSM1, ACSM6, ACTBL2, ACTN1, ADA, ADAM12, ADAM19, ADAR, ADARB1, ADARB2, ADGRA2, ADGRG1, ADGRL1, ADGRV1, ADORA3, ADTRP, AFF3, AFG2A, AHDC1, AHI1, ALAS1, ALDOB, ALOX15, AMFR, AMIGO2, AMN1, ANAPC1, ANKFY1, ANKRD11, ANKRD13A, ANKRD33B, ANKRD42, ANKRD44, ANKRD52, ANKS3, ANP32A, ANXA1, ANXA4, ANXA6, AP5B1, APCDD1, APIP, AREL1, ARG1, ARHGAP10, ARHGAP19, ARHGEF28, ARHGEF3, ARHGEF33, ARHGEF37, ARID1A, ARID1B, ARID3A, ARID3B, ARL4A, ARMC7, ARPP19, ARSG, ASS1, ATF6B, ATG14, ATG7, ATN1, ATP2A2, ATP2A3, ATP2B4, ATPAF2, AUH, AUTS2, AVL9, AXIN1, B3GNT2, BACH1, BATF2, BBOF1, BCAS4, BCKDHA, BCL11A, BCL2L1, BICD2, BIN3, BIRC3, BMERB1, BMP10, BNIP1, BNIP3L, BOD1, BOLA2, BORCS5, BRD1, BTAF1, BTBD7, BTG1, C11orf24, C11orf42, C19orf53, C1QL1, C1orf105, C2CD2, C9orf50, CAB39, CABIN1, CABLES1, CACNA1D, CACUL1, CAMK1D, CAMK2G, CAP1, CAPN1, CAPN7, CARMIL1, CARS2, CATSPERE, CCDC117, CCDC174, CCDC30, CCDC32, CCDC57, CCDC88B, CCDC92, CCL18, CCL2, CCM2, CCND1, CCNYL1, CCR3, CD101, CD14, CD55, CD58, CD83, CD9, CDC14A, CDCP1, CDH23, CDK5RAP2, CDK6, CDKL3, CEBPA, CELF2, CELF6, CENPM, CENPS, CEP128, CFAP119, CFAP251, CHAC1, CHCHD3, CHGA, CHI3L1, CHIT1, CHMP3, CHP1, CHRM1, CHST11, CIB2, CIROZ, CKLF, CLASP1, CLC, CLEC12A, CLEC16A, CLEC3B, CLEC5A, CLIP1, CLN8, CLNK, CMA1, CMBL, CNGA4, CNRIP1, CNTN5, COL11A2, COL15A1, COPS3, COPS8, CORO2A, CORT, COTL1, COX10, CPAMD8, CPEB4, CPO, CPSF4L, CRACDL, CREB1, CREB5, CRISP1, CRTC3, CRY2, CRYBB1, CSF2RB, CSRNP1, CSRP1, CTNNBL1, CTNND1, CXADR, CXCR1, CXCR4, CYB561, CYP11A1, CYP24A1, CYP7B1, CYRIA, CYRIB, DAAM1, DAP, DAPK1, DAPK2, DAZAP1, DBI, DDAH1, DDC, DDX28, DEDD2, DEF6, DENND2D, DHX8, DIS3L2, DLGAP1, DNAAF10, DNAH17, DNAJC22, DNAJC3, DNER, DOCK1, DOCK2, DOCK8, DOP1B, DPF3, DRAXIN, DRC8, DSCAML1, DYNC1H1, DYRK2, EARS2, EDRF1, EEFSEC, EFCAB14, EFNB2, EHD1, EIF4A3, EIF4E2, EIF4G1, ELANE, ELAPOR1, ELF1, ELL3, ENPP4, ENTPD4, EPB41, EPB41L3, EPS15, EPS15L1, EPS8L3, EPSTI1, EPX, ERGIC1, ERLIN1, ERMAP, ERMN, ETS1, ETV3, ETV6, ETV7, EVL, EXD2, EXOSC9, EYS, FADS2, FAH, FAM110B, FAM151B, FAM193B, FAM50B, FAM76B, FAXDC2, FBH1, FBN2, FBP1, FBRS, FBXL13, FBXO41, FECH, FGGY, FHIT, FIG4, FLT1, FNDC3B, FOXJ2, FOXJ3, FOXN2, FOXO1, FOXP1, FRRS1, FRY, FRYL, FTO, FUCA1, FUCA2, GABBR1, GALC, GALNT10, GALNT12, GALNT16, GALNT3, GATA4, GATAD2A, GATAD2B, GCNT4, GDF5, GFOD1, GFPT2, GGCX, GLB1, GLI2, GLI3, GNA12, GNA14, GNG12, GNL1, GNL2, GNLY, GOLGA3, GPC6, GPD2, GPI, GPR176, GPR26, GPR68, GPT2, GPX3, GRAMD1C, GRB10, GRM8, GSDMC, GSG1, GSTM3, GSTO2, GUSB, H2AC15, H6PD, HAAO, HAUS5, HCLS1, HDAC4, HDAC7, HEATR1, HEBP2, HECTD2, HHAT, HIBADH, HIP1, HIPK2, HLA-DOA, HM13, HMBS, HMGXB4, HNRNPLL, HNRNPM, HOMEZ, HPSE, HRH1, HSD17B12, HSF2BP, HSP90AA1, HTRA3, HTT, IBTK, IFFO1, IFFO2, IGF1R, IKZF1, IKZF3, IL12B, IL13, IL16, IL18, IL1R1, IL1R2, IL2RA, IL3, IL33R, IL34, IL4, IL5RA, INO80C, INPP4A, INPP5A, INPP5D, INSC, INTS4, IQSEC1, IRAG1, IRAK2, IRS2, ITGA5, ITGB1, ITGB6, ITIH1, ITPKB, ITPR1, ITPR2, JAM3, JARID2, JAZF1, JOSD1, KANK4, KANSL1, KAT6B, KCNG2, KCNH2, KCNJ6, KCNS2, KCTD15, KCTD4, KDM4C, KHDRBS3, KIAA0319L, KIAA0408, KIAA1549L, KIF13A, KIF5B, KIF5C, KLF12, KLF6, KLHL36, KNOP1, KRABD3, KREMEN1, KRT13, KRT2, KSR1, LAPTM4A, LASP1, LCN2, LGALS4, LGALSL, LGR6, LIF, LIMD1, LIMK2, LIPC, LITAF, LMAN2, LMNTD1, LMTK2, LONP2, LPIN1, LPIN2, LRCH1, LRCH3, LRP1B, LRP3, LRP4, LRRC1, LRRC20, LRRC23, LRSAM1, LSM14B, LSM3, LTBP1, LTBP2, LYN, LYSMD2, LZTFL1, MAGI1, MAMDC2, MAML3, MAP1LC3C, MAP2K1, MAP3K7CL, MAP9, MAPK1, MAPK13, MAPK14, MAPKAP1, MAPKAPK2, MAPRE1, MAT2B, MCF2L2, MCM2, MCPH1, MDH2, MECR, MED1, MED29, MEGF6, MERTK, METRNL, METTL8, METTL9, MFSD6, MGAT3, MGAT5, MGRN1, MIB1, MICAL1, MICAL2, MICU1, MIF4GD, MITF, MKS1, MLLT1, MMD, MMP13, MN1, MNT, MPST, MR1, MRAP, MRPL44, MRPL9, MSI2, MSMP, MTAP, MTCL1, MTHFS, MVB12A, MVB12B, MYCL, MYEOV, MYH9, MYL9, MYLIP, MYO1E, MYOD1, MYRF, MYSM1, NAB1, NACC2, NADK, NARF, NCK2, NCOA6, NCOR2, NCR2, NDRG2, NDRG4, NECTIN1, NEDD4, NEK2, NEK3, NEK7, NEUROD1, NFAM1, NFATC2, NFATC2IP, NFIA, NFIC, NFKBIA, NGF, NIBAN2, NKIRAS2, NNMT, NOS1AP, NPEPPS, NPL, NPLOC4, NPRL3, NR0B2, NR2C2, NR3C1, NR6A1, NRCAM, NSD2, NSMCE2, NSUN3, NT5DC3, NTRK1, OAZ3, ODF1, OLFML1, OPA1, OR10P1, ORAI1, OSBPL11, OSBPL5, OSBPL8, OTUD1, OXNAD1, P3H2, P4HTM, PAFAH2, PAG1, PAGR1, PANX1, PAPSS1, PAPSS2, PATJ, PAXBP1, PCCA, PCDH7, PCDHGA8, PCED1B, PCSK6, PCSK7, PCYT1A, PDCL, PDE6A, PDE6H, PDE9A, PDLIM7, PEA15, PEAK1, PEX2, PFKP, PGAM2, PGLYRP4, PHACTR4, PHF20, PHGR1, PHTF2, PI4KA, PIAS1, PICALM, PIK3AP1, PIK3C2B, PIK3C3, PIK3R1, PIK3R3, PIK3R6, PIP5K1B, PITPNC1, PITPNM2, PIWIL4, PKD2L1, PKHD1, PLAC8, PLCL2, PLEKHA7, PLEKHG7, PLGRKT, PLPP3, PMFBP1, PMP22, PNLIPRP3, PNN, PNRC1, POLM, POLR3E, POPDC2, POR, PPARGC1B, PPFIA1, PPM1H, PPP2R5E, PRCP, PRDM1, PRDX5, PRG2, PRG3, PRKAB1, PRKAG2, PRKCB, PRKCH, PRKCQ, PRKG2, PRMT2IP, PRMT5, PRORP, PRTN3, PSMG1, PTAFR, PTBP2, PTGDR2, PTGER4, PTPA, PTPN18, PTPRC, PTPRE, PTPRJ, PTPRS, PTS, PXN, QDPR, QKI, QTMAN, RAB11FIP1, RAB11FIP3, RAB11FIP4, RAB31, RAB37, RAB5C, RALGDS, RAP2B, RAPGEF5, RASA3, RASGRF1, RASGRP1, RASSF2, RASSF3, RBL2, RBM33, RBPJ, RCAN1, REG4, RERE, RFTN2, RFX2, RFXAP, RGL1, RGS14, RGS3, RHBDD2, RHOBTB2, RIBC2, RIPOR1, RIPOR2, RIPOR3, RMI2, RNASE11, RNF10, RNF103-CHMP3, RNF157, RNF24, RNF34, ROPN1L, RORA, RPA1, RPE65, RPH3AL, RPL24, RPS6KA2, RPTOR, RRBP1, RREB1, RRP9, RTN3, RUMY2, RUNX1, RUNX2, RUNX3, RUSC2, RXRA, RYBP, RYR3, S100A10, S100A8, S100A9, SAFB2, SAG, SAP30L, SCAMP2, SCEL, SCMH1, SEC16A, SEC31B, SECISBP2, SEMA4A, SEMA4B, SEMA4D, SERINC3, SERINC5, SERPINB3, SERPINC1, SERPINE2, SESN1, SETD1A, SF3B3, SFSWAP, SGK1, SGMS1, SGPL1, SH3BGRL2, SH3BP2, SH3PXD2B, SH3TC2, SIAH2, SIGLEC8, SIK2, SIPA1L3, SKOR1, SLC10A1, SLC12A7, SLC1A3, SLC20A2, SLC23A2, SLC24A3, SLC25A25, SLC25A26, SLC25A33, SLC35D4, SLC38A1, SLC38A12, SLC38A2, SLC39A13, SLC39A9, SLC41A1, SLC43A3, SLC45A4, SLC4A5, SLC68A1, SLC6A1, SLC75A1, SLC7A1, SLC7A14, SLC7A6, SLC9C2, SLPI, SMIM1, SMOX, SMYD3, SND1, SNX2, SORCS2, SORD, SPAST, SPATA31G1, SPRED2, SPSB1, SPTAN1, SSBP2, SSBP3, ST3GAL1, ST3GAL3, ST7, STAG1, STAMBP, STAR, STAT4, STAT6, STEAP4, STING1, STK24, STK38, STK39, STMN1, STRN4, STX2, STX6, SUSD1, SUSD6, SV2B, SV2C, SVIL, SYNDIG1, SYNPO2L, SYTL3, TADA2B, TAPBP, TBC1D8, TCF7L2, TCHP, TDRD5, TET3, TFR2, TGFA, TGFB1I1, TGFB3, TGFBR2, TGOLN2, THADA, TIFAB, TIPE1, TLR4, TMC1, TMC3, TMCC1, TMCC2, TMCC3, TMED3, TMEM141, TMEM170B, TMEM212, TMEM51, TNF, TNFRSF21, TNFSF8, TNIK, TNN, TNR, TOMM34, TPCN1, TPM3, TPRA1, TPRG1, TRAPPC11, TRAPPC9, TRDMT1, TREM2, TRERF1, TRIB1, TRIM26, TRIM31, TRIO, TRNT1, TSHR, TSPAN18, TTC27, TTC7B, TUBD1, UBAC2, UBE3C, UBR1, UCP3, ULBP3, UPK3A, USP7, VANGL2, VAPA, VDAC1, VGLL4, VLDLR, VPS35L, VPS53, VTI1A, WDFY2, WDFY4, WDR20, WDR25, WDR59, WFDC1, WLS, WNK1, XIRP1, XPO6, XPR1, YPEL5, YWHAZ, ZBED8L, ZBTB20, ZBTB22, ZBTB32, ZBTB48, ZBTB7C, ZC3H18, ZFAT, ZFPM1, ZNF319, ZNF34, ZNF398, ZNF653, ZNF662, ZNF827, ZNF862, ZYX

Column: ERJ-00217-2020.Supplementary_Tables.xlsx-TableE8-Unnamed_9
Genes (744): A4GALT, AAGAB, ABCB5, ABI3BP, ACKR5, ACMSD, ACO1, ACTL9, ACVR2A, ADAD1, ADAMTS10, ADAMTS4, ADAMTS9, ADCY8, ADGRL4, ADORA1, AKAP11, AKAP6, ALDH1A2, ALG9, ALLC, ALPK2, ANAPC1, ANKS1B, ANO3, ANXA2, AP1S3, AP2A2, AP5B1, ARFRP1, ARHGAP15, ARHGAP21, ARHGAP24, ARHGAP27, ARHGAP42, ARHGAP5, ARID4B, ARL4A, ARMC3, ARPP21, ARRDC1, ASAP1, ASB3, ASXL3, ATG3, ATG5, ATRN, ATXN2, B4GALT3, BACH2, BAX, BBS9, BCL2L11, BCL2L13, BCR, BID, BLTP1, BMPER, BRAP, BRD10, BTG4, BTNL2, C11orf71, C6orf118, C7orf25, CAMK4, CAPSL, CAVIN3, CCDC167, CCDC178, CCDC33, CCL20, CCNI2, CCNT2, CCR6, CCR7, CD247, CDC42SE2, CDCA7, CDH13, CDH17, CDH23, CDHR3, CDK12, CDK2, CDK5RAP2, CEBPA, CEBPB, CELF2, CEP19, CETP, CFAP68, CFHR2, CFHR5, CHP1, CHRD, CHRNA2, CIITA, CISH, CLEC16A, CLSTN2, CMTR1, CNTN4, CNTN5, COG6, COL11A2, COL22A1, COLEC10, COMMD10, COPS8, CRB1, CRCT1, CREB5, CRIM1, CRISPLD2, CRNN, CSMD1, CSMD3, CSNK1G3, CSRP2, CTNNA3, CXCR5, CYLD, CYP11A1, CYSLTR2, CYTH3, D2HGDH, DBX1, DCTD, DCUN1D5, DDX1, DDX6, DENND1B, DEXI, DGKH, DIPK1A, DMRTA1, DNAAF9, DOCK10, DOCK9, DPH1, DPP6, DPT, DTWD2, DUSP22, DYNC2H1, E2F6, EDIL3, EEFSEC, EFCAB12, EFHC1, EGFLAM, EHMT1, EIF3H, ELAVL2, ELK3, ELSPBP1, EMSY, ENKUR, ENO1, ENTPD6, EPAS1, EPHA3, EPHA4, EPHA7, EPM2A, EQTN, ERBB2, ERBB3, ERBB4, ERCC4, ETS1, ETV6, EVA1A, EVI5, EXD1, EXOC2, FADS1, FADS2, FADS3, FAM114A1, FAM171A1, FAM228A, FAM9C, FASLG, FBXL7, FBXO11, FBXO45, FCER1G, FDXACB1, FER, FERD3L, FGF20, FGF9, FIBIN, FIGN, FLG, FLG2, FLRT2, FLVCR1, FMC1, FMNL2, FNIP1, FRS2, GAB1, GAL3ST2, GALNT17, GATA3, GBA3, GDNF, GFI1, GFRA2, GGPS1, GHDC, GJA10, GLB1, GLDC, GLI2, GLI3, GLRX5, GLT1D1, GNPDA1, GPD2, GPR31, GPX4, GPX5, GRB10, GRB7, GREB1, GRID1, GRIN3A, GRM3, GRM4, GSDMA, GSDMB, H2AC25, HAPLN1, HDAC7, HERC2, HERPUD1, HLA-B, HLA-C, HLA-DOA, HLA-DOB, HLA-DPA1, HLA-DPB1, HLA-DQA1, HLA-DQA2, HLA-DQB1, HLA-DQB2, HLA-DRA, HLA-DRB1, HLA-DRB5, HNF1A, HOATZ, HPSE2, HRNR, HSD3B1, HTATIP2, HTR3A, IAPP, ICE2, ID2, IFI44, IFNA14, IFT122, IGFN1, IGH, IGSF3, IKZF3, IKZF4, IL13, IL15RA, IL18R1, IL18RAP, IL1R1, IL2, IL21, IL21R, IL2RA, IL2RB, IL33, IL33R, IL36R, IL4, IL4R, IL5RA, IL6, IL6R, IL7R, ILDR1, ING5, INHBA, INO80, INSM2, INSR, IPCEF1, IQCJ-SCHIP1, IQSEC3, IRAG1, IRF1, IRF4, ISCA1, ITGA8, ITGB6, ITGB8, ITPKA, ITSN2, JAKMIP1, JAZF1, JMJD1C, JUND, KDM4C, KIAA0825, KIAA1958, KIF11, KIF16B, KIF3A, KLB, KLF3, KLF6, KLHL5, KLK11, KPLCE, KRT222, KRT24, KRT25, KRT7, KRT80, KRT81, KRT86, LAYN, LCE1A, LCE1B, LCE1C, LCE1D, LCE2A, LCE2B, LCE2C, LCE2D, LCE3A, LCE3B, LCE3C, LCE3D, LCE3E, LCE4A, LCE5A, LCE6A, LGR5, LHPP, LIME1, LPP, LRATD1, LRP1, LRP1B, LRP3, LRRC32, LRRC3C, LRRIQ3, LRRN2, LUC7L2, MACC1, MAGI1, MAP1LC3B2, MAP3K14, MAP3K7, MAP4K1, MAPK10, MAPK4, MARCHF11, MBD4, MCCD1, MEX3C, MICA, MICAL2, MICAL3, MICB, MIEN1, MINDY3, MKLN1, MKX, MLLT3, MMP13, MOB3B, MPPED2, MRO, MROH7, MSRA, MSRB2, MUC16, MUC2, MUC5AC, MUC5B, MUC6, MUCL1, MYC, MYCN, MYLIP, MYO1A, MYOG, MYOM2, MYRF, NAB2, NAV2, NCAM2, NCOA1, NDFIP1, NDUFAF1, NDUFS2, NEDD4L, NEGR1, NEMP1, NEURL1, NEUROD4, NFASC, NFKBIA, NNMT, NOD2, NOL11, NOL4, NOS1, NOTCH4, NPAS3, NPSR1, NR1D2, NREP, NRP2, NRROS, NRXN1, NTSR2, NUF2, NUSAP1, OAS2, OCA2, ODAD2, OIP5, OLIG3, OPRK1, OR11A1, OR12D1, OR1M1, OR6X1, ORMDL3, OSBPL7, OTULIN, OTULINL, OVCA2, OVOL1, P4HA2, PA2G4, PAQR8, PARD3B, PARVA, PAX3, PBX1, PBX2, PCDH20, PDE4D, PDE7B, PDGFD, PDGFRA, PDLIM4, PDS5B, PDZD2, PEX14, PFKFB3, PGAP3, PHB1, PHF14, PHF5A, PIK3CD, PIKFYVE, PITPNC1, PITPNM2, PLEKHG4B, PNMT, POLI, POLR2H, POU5F1B, PPFIA4, PPP1R3F, PPP2R1B, PRDX6, PREP, PRICKLE2, PRKCE, PRKCQ, PRKG1, PRMT3, PRORP, PRR5L, PRSS35, PRTFDC1, PSAP, PSMD6, PSORS1C1, PTCD2, PTCHD3, PTGES, PTHLH, PTPRC, PTPRK, PTPRR, PTPRT, PYGB, PYHIN1, QKI, RAB11FIP2, RAB18, RAB5B, RAD50, RAD51B, RANBP6, RAP1GAP2, RAPGEF6, RARB, RASGRP4, RBM17, RBM34, RDH16, REEP3, RELCH, RERE, RFC1, RHO, RMI2, RNF144A, RNFT2, RORA, RORC, RPL41, RPL5, RPS26, RPTN, RTEL1, RTF1, RTN4RL1, RUNX1, RUNX3, RYR1, S100A11, SAMD12, SAMD5, SARDH, SBNO2, SCG3, SCGN, SCHIP1, SCUBE3, SDK2, SDR9C7, SEC31A, SEMA3E, SEMA6D, SEMG2, SEPTIN7, SERPINB11, SERPINB2, SERPINB7, SETD4, SFMBT2, SGCG, SH2B3, SH3PXD2A, SIK2, SIM2, SLC16A7, SLC18A3, SLC19A3, SLC22A4, SLC22A5, SLC24A2, SLC25A46, SLC29A3, SLC2A10, SLC2A4RG, SLC30A8, SLC48A1, SLC4A11, SLC5A12, SLC6A11, SLC6A12, SLC6A13, SLC6A15, SLC7A10, SLC7A2, SLC8A1, SLC9A2, SLC9A4, SLCO1A2, SLCO1B1, SMAD3, SMAD4, SMAD6, SMARCA2, SMARCE1, SMCP, SMPD1, SNX20, SOCS1, SOX1, SPACA7, SPATS2L, SPEF2, SPMIP3, SPPL3, SPRING1, SPRR1A, SPRR1B, SPRR2A, SPRR2B, SPRR2D, SPRR2E, SPRR2F, SPRR3, SPRR4, SPRY2, SPRY4, SPSB1, SQOR, SRBD1, SSR3, STAC, STARD3, STARD4, STAT5A, STAT5B, STAT6, STK11, STMN3, STN1, SUOX, SUSD6, SYNPO2, TAC3, TACR1, TAF4B, TAFA2, TAP2, TATDN1, TAX1BP1, TBCD, TBKBP1, TBL1XR1, TBX21, TCAP, TCHH, TCHHL1, TCP11, TDRKH, TEAD1, TEK, TESPA1, TFCP2L1, TFRC, THAP12, THPO, THRB, TLE4, TLN1, TLR1, TLR10, TLR6, TM9SF2, TMEM132B, TMEM132D, TMEM163, TMEM232, TMEM9, TMPPE, TMPRSS15, TMSB4X, TMTC2, TNFRSF11A, TNFRSF11B, TNFRSF6B, TNFSF11, TNFSF18, TNFSF4, TNKS, TNS1, TOMM7, TPD52, TPD52L3, TRAF3, TRAM2, TRIB2, TRIM15, TRIM26, TRIM27, TRIM39, TRIM71, TRIO, TRPA1, TRPM8, TRPS1, TSBP1, TSHZ2, TSLP, TSPAN8, TUT7, TWIST1, TXNDC8, UBAC2, UGT3A1, UHRF2, UNC5B, UNC79, UTRN, VAV3, VCAN, VDR, VPS13C, WDR36, WDR72, WNT11, XKR6, XPR1, XRCC4, YEATS4, ZBTB10, ZBTB16, ZBTB38, ZBTB39, ZBTB46, ZC3H10, ZCCHC2, ZFPM1, ZFYVE26, ZGPAT, ZIC4, ZMYND19, ZNF217, ZNF365, ZNF366, ZNF432, ZNF608, ZNF614, ZNF652, ZNF665, ZNF71, ZNF80, ZNF841, ZPBP2
